Paper: PMC11803095
Gene lists read by software from the paper's tables and supplementary files (Rummagene). Names were converted to human gene symbols, whatever the organism studied; row order is not kept.

Column: 41598_2025_88943_MOESM14_ESM.xlsx-Sheet-Gene_names
Genes (72): ABI3BP ADAM22 AMBP APOA1 APOA2 APOA4 BLTP1 C4B CAMK2A CBLN1 CBLN3 CCK CDH10 CNDP1 COL3A1 COL5A1 CPE CSF1 DKK3 DNASE2 DPP7 DSC2 FABP3 FAT2 FGFR1 FGFR2 FGFR3 FLNA FSTL4 GALNT2 GAPDH GPR37L1 HCN1 HLA-A IGFBPL1 KRT2 KRT6A LBP LCN1 MAN2A2 MASP1 MCAM NDRG4 NEGR1 NLGN2 NPTX1 NPTXR NRXN3 NUTF2 PCDH1 PCDH7 PCSK1 PCSK2 PLD3 PLOD1 PTK7 PVR QDPR RGMA RTN4RL2 SELENBP1 SEMA7A SEZ6L2 SNED1 SORT1 SPARCL1 SPINT2 SPP1 ST6GAL2 TMEM178A WFIKKN2 ZP2

Column: 41598_2025_88943_MOESM15_ESM.xlsx-Sheet-Gene_names; 41598_2025_88943_MOESM16_ESM.xlsx-Sheet-Gene_names
Genes (573): A1BG A2M ABCA2 ABI3BP ACTB ACTG2 ADAM10 ADAM22 ADAMTS3 ADAMTS8 ADGRB3 ADM AEBP1 AGRN AGT AHSG AJAP1 ALB ALCAM ALDOA ALDOC AMBP ANPEP AP2B1 APLP1 APLP2 APOA1 APOA2 APOA4 APOB APOC1 APOC2 APOC3 APOD APOE APOH APOL3 APP ARHGDIB ARMH4 ASTN1 ATP1B1 ATP6AP1 ATP6AP2 AXL B2M B4GAT1 BASP1 BCAN BCHE BLTP1 BMP6 BNC2 BPNT2 BSG BTD C11orf87 C16orf89 C1QB C1QC C1QTNF3 C1QTNF4 C1QTNF5 C1R C1S C2 C3 C4A C4B C5 C6 C7 C8A C8G C9 CA11 CACHD1 CACNA2D1 CADM1 CADM3 CALCA CALR CAMK2A CAMK2B CAMK2D CANT1 CBLN1 CBLN3 CBLN4 CCER2 CCK CCN3 CD14 CD93 CDH10 CDH11 CDH13 CDH15 CDH2 CDH3 CDH4 CDH5 CDH6 CDH8 CELSR2 CEMIP CFB CFH CFI CGREF1 CHAD CHGA CHGB CHL1 CHST3 CHST8 CLEC11A CLEC3B CLIC4 CLSTN1 CLSTN2 CLU CNDP1 CNTN1 CNTN2 CNTN3 CNTN4 CNTN6 CNTNAP2 CNTNAP4 COL11A1 COL14A1 COL18A1 COL1A1 COL1A2 COL3A1 COL4A2 COL5A1 COL6A1 COL6A3 COMP CORT CP CPB2 CPD CPE CPN1 CPN2 CPQ CPVL CPXM2 CRTAC1 CSF1 CSF1R CSPG4 CSPG5 CST3 CTSB CTSD CTSF CTSL CTSO CUTA CX3CL1 CYRIB DAG1 DCC DCN DDAH1 DDB1 DIPK1C DISP3 DKK3 DMKN DNASE2 DNER DPP7 DRAXIN DSC2 DSC3 ECM1 ECM2 ECRG4 EDN3 EEF1A1 EEF2 EFCAB14 EFEMP1 EFNB2 EIF4B EMC10 ENO1 ENO2 ENPP2 EPHA4 EPHA7 ERAP1 F10 F2 F5 FABP3 FABP7 FAIM2 FAM174A FAM20C FAM3C FAT2 FBLN1 FBLN2 FBLN5 FCGBP FETUB FGA FGB FGFR1 FGFR2 FGFR3 FGG FGL2 FLNA FMOD FN1 FNDC1 FRRS1L FRZB FSCN1 FSTL1 FSTL4 FSTL5 FUCA2 GAA GABBR1 GALNT1 GALNT10 GALNT2 GALNT7 GAP43 GAPDH GAS6 GC GDF11 GGH GLOD4 GM2A GMFB GNPTG GNS GOLIM4 GOLM1 GOLM2 GOT1 GPLD1 GPR158 GPR37 GPR37L1 GPX3 GSN HBB HBEGF HBG1 HCN1 HEG1 HEPACAM HEXA HEXB HGFAC HLA-A HP HPRT1 HPX HS6ST3 HSP90B1 HSPA13 HSPA5 HSPG2 HYOU1 ICAM5 IGF2 IGFALS IGFBP2 IGFBP3 IGFBP4 IGFBP5 IGFBP7 IGFBPL1 IGLL5 IGLON5 IGSF21 IGSF8 IL6ST INAFM1 ISLR ISLR2 ITIH1 ITIH2 ITIH3 ITIH4 ITIH5 KIAA1549L KIT KLK6 KLKB1 KNG1 KRT1 KRT10 KRT2 KRT6A KRT9 L1CAM LAMA2 LAMC1 LBP LCAT LCN1 LDHA LDHB LGALS1 LGALS3 LGALS3BP LINGO1 LOC102724971 LRG1 LRP1 LRRC4B LRRN1 LSAMP LTBP1 LTBP2 LTBP4 LUM LYZ MAN1A1 MAN1C1 MAN2A1 MAN2A2 MANBA MAPT MARCKSL1 MASP1 MCAM MDH1 MEGF8 MEGF9 METRNL MGAT1 MGAT5 MGP MINPP1 MMP2 MOG MSN NAGLU NAXE NBL1 NCAM1 NCAN NDRG2 NDRG4 NEGR1 NELL2 NEO1 NETO1 NFASC NID1 NID2 NLGN2 NME1 NPC2 NPPA NPPC NPTX1 NPTXR NPY NRCAM NRP1 NRP2 NRXN1 NRXN2 NRXN3 NTM NUCB1 NUCB2 NUTF2 NXPH4 OAF OGN OLFM1 OLFML3 OMD OPCML ORM1 P4HB PAM PAPLN PARK7 PCDH1 PCDH10 PCDH12 PCDH7 PCDH8 PCDH9 PCDHGC3 PCDHGC5 PCMT1 PCOLCE PCP4L1 PCSK1 PCSK1N PCSK2 PCSK9 PDGFB PDIA3 PDYN PEBP1 PEBP4 PENK PFN1 PGA4 PGAM1 PGK1 PGLS PGLYRP2 PI16 PIK3IP1 PKM PLD3 PLEKHH2 PLG PLOD1 PLTP PLXDC2 PLXNB2 PODXL2 POMGNT1 PON1 POSTN PPIA PPIB PRAP1 PRDX1 PRDX2 PRG4 PRKCSH PRNP PROS1 PRRT3 PRSS1 PRSS3 PSAP PTGDS PTK7 PTPRD PTPRF PTPRG PTPRM PTPRN PTPRN2 PTPRS PTPRZ1 PVR QDPR QPCT QSOX1 RARRES2 RBP4 RCN1 RELN RGMA ROBO2 RTN4RL2 SAA4 SCG2 SCG3 SCG5 SCN3B SCRG1 SDF4 SELENBP1 SELENOP SELL SEMA3A SEMA3B SEMA4B SEMA6D SEMA7A SERPINA1 SERPINA3 SERPINA4 SERPINA6 SERPINA7 SERPINC1 SERPIND1 SERPINF1 SERPINF2 SERPING1 SERPINI1 SEZ6 SEZ6L SEZ6L2 SH3BGRL SH3BGRL3 SHBG SHISA6 SIL1 SIRPA SLC38A10 SLC39A10 SLIT1 SMOC1 SNCA SNCB SNCG SNED1 SOD3 SORCS2 SORCS3 SORL1 SORT1 SPARC SPARCL1 SPINT2 SPON1 SPON2 SPP1 SST ST6GAL2 STMN1 STX12 SULF2 SUSD5 SYN1 SZT2 TECTA TF TFRC TGFBI TGFBR3 TGOLN2 THBS1 THBS2 THBS4 TIMP1 TIMP2 TMEM132A TMEM132C TMEM178A TMSB4X TNC TNFRSF21 TNXB TPI1 TTR TUBB4B TXN UBA52 UFD1 UNC5C VASN VCAM1 VCAN VGF VIM VSTM2A VTN WFDC1 WFIKKN2 WSCD1 XXYLT1 XYLT1 YWHAE YWHAG YWHAZ ZP2
